Paper: PMC12781537 (part 3 of 3)
Source: Rummagene, which extracts columns of genes from supplementary tables. Genes are given as human symbols even where the study used another organism, and not in the table's order.

Column: 12885_2025_15272_MOESM3_ESM.xlsx-Supplemental_Table_6-gene
Genes (303): MPST SRGN TUBB HHEX PCBP2 GRINA GLUL FCGRT RCC2 SPARC MACROH2A1 MYO9B PDLIM1 NAP1L1 HEBP2 MGST1 ARHGEF2 YWHAH TSPO PICALM GRK2 CD55 LMNA LST1 GAPDH TACC3 CDK2AP1 CDC42EP3 CLEC11A BCL3 BEX3 ZYX RAB34 JARID2 STXBP2 FOSL2 RACK1 SOD2 CREG1 FHL3 IGFBP7 MT-ND5 NCOA4 ACTN1 PPT1 NDUFS5 TPM3 RNF168 RPL12 FOSB PER1 DDT BTF3 HSD17B11 VIM TESC TAGLN2 PRAM1 ANKRD28 FTH1 COTL1 CTSD RPS24 SPTLC2 SLC25A5 RPL28 BID LYL1 GSTP1 UBR4 C1QTNF4 MT-ND6 RPS10 CLIC1 SYK AIF1 MAP3K8 LSM7 LGALS1 MT-ND4 LAMTOR1 LAPTM4A TNFRSF1B IDS EMP3 EEF2 EGFL7 MSN RTN3 LYZ PLIN3 GMFG SPTBN1 RPLP1 PGK1 CD164 VSIR REL MAPK14 ACTN4 AGPAT2 MT2A BEX4 S100A6 RBPJ CD34 DUSP6 NPM1 TUBA1A STAT5A IFNGR1 ZMIZ1 ATF7IP2 BZW1 ANKRD10 LRRFIP1 IRF2BP2 BRI3 UQCRH ARMH1 ZNRF1 CARD19 CTSB SMIM24 TALDO1 TIMP1 SEC14L1 THEMIS2 NPC2 NPDC1 HNRNPC ZFP36L1 GPX4 H1-4 H3-3A PSAP PRRC2A ENO1 FKBP1A S100A10 FCER1G TKT KDM5B IMPDH2 HSH2D LEPROT LMO2 GNAQ ASAH1 STING1 RAB32 PKM PPP1CB RNF130 PECAM1 ARRB2 YBX3 SAT1 RHOG HSP90AB1 ANXA2 ATG16L2 ELOVL5 H1-0 ACADVL IL18 HNRNPA1 RIN3 HSBP1 MBOAT7 SERPINB1 INPP5D ZFP36L2 BRK1 FABP5 ACTG1 PRDX1 YBX1 TBXAS1 CD68 TSC22D3 PLIN2 ALDOA RPS4X TPM4 H1-10 RBM3 CHST11 AKR1A1 SOX4 HIF1A CTNNB1 PLSCR1 ANP32B RGS2 LRRFIP2 PPA1 FAM177A1 MARCKSL1 SPNS3 VASP FLNA MPP1 PLCB2 CNPY3 SYAP1 SPINK2 NCF4 WASHC1 AHR LTA4H ADGRE5 CD44 GNA15 USP22 RPL4 CAPG CD302 PRKAR1A STMN1 PRSS57 CSF3R GRN ITM2A MCL1 CSDE1 DDAH2 ETS2 DDIT4 NONO CFD FMNL1 RILPL2 SDCBP RNF24 KLF3 LYN EZR PRMT2IP CST3 FTL RELB PLEKHO1 SPINT2 MLF2 HLA-DRB5 MT-CO3 ANXA1 TM7SF3 AP1S2 MGAT1 ZNF581 SFPQ TXN SLC25A6 TNFSF13B NINJ1 MT-ND1 PGD LAPTM5 FBXL5 MT-ATP6 ANXA5 CRTAP FES SMIM3 MYADM CD63 GYPC APLP2 SPI1 ATF4 RPS9 RFLNB APEX1 PTPN6 HMGA1 LDHB TGFB1 SH3BGRL3 MYH9 CCNI PLP2 ATP6V0D1 TPT1 ATP5MC2 CEBPB S100A11 CAT CEBPD R3HDM4 NRIP1 CAPNS1 CD82 RHOA NFE2 AREG RPLP0 DYNLT1 CTSS AHNAK EBPL HINT1
